Paper: PMC8525156
Gene lists read by software from the paper's tables and supplementary files (Rummagene). Names were converted to human gene symbols, whatever the organism studied; row order is not kept.

Column: CAM4-10-7383-s004.xls-wgcna-Supplementary_Table_ST8_The_shared_genes_of_different_WGCNA_modules
Caption: genes were screened out from the three different WGCNA modules (Figure 3B and Table **S8**)  Table S8  Click here for additional data file
Genes (14): AGT, ARID3A, AXIN2, CEL, DPEP1, GNG4, GRM8, KDELR3, LAPTM4B, LY6G6D, MAP7D2, NKD1, PLAGL2, SLC5A6

Column: CAM4-10-7383-s006.xls-Table_Differentially_expressed-Supplementary_Table_ST1_Differentially_expressed_genes_of_GSE44076_dataset
Caption: genes and 863 decreased genes were identified from GSE44076 dataset (Figure 1B and Table **S1**)  Table S1  Click here for additional data file
Genes (1535): A1CF, AARS1, ABCA5, ABCA8, ABCB1, ABCE1, ABCG2, ABHD3, ABHD5, ABI3BP, ACAA2, ACADM, ACADS, ACADVL, ACBD6, ACKR1, ACO2, ACOX1, ACSF2, ACSL6, ACSM3, ACSS2, ACTL10, ACTR5, ACVR1C, ACVRL1, ADA, ADAMDEC1, ADAMTS4, ADCY3, ADGRG7, ADH1B, ADH1C, ADH6, ADIRF, ADNP, ADRA2A, ADRB2, ADRM1, ADTRP, AEN, AGO2, AGR3, AGT, AGTRAP, AHCY, AHCYL2, AHNAK, AIFM3, AJUBA, AKAP19, AKR1B10, AKR1B15, AKR1C1, AKR7A3, ALDH1A1, ALKAL1, ALKAL2, AMN, AMPD1, ANAPC1, ANGPT2, ANGPTL1, ANK3, ANLN, ANOS1, ANPEP, ANXA3, ANXA9, AP3S2, APCDD1, APOBEC3A, APOBEC3B, APOBR, APOC2, APPL2, AQP11, AQP8, AREG, ARHGAP44, ARID3A, ARL14, ARMC10, ARMCX1, ARRDC4, ASAP1, ASAP3, ASCL2, ASNS, ASPA, ASPHD1, ASPM, ATAD2, ATIC, ATOSA, ATOSB, ATP11A, ATP2A3, ATP2B1, ATP6V0D1, ATP6V1F, ATP8B1, ATR, AUNIP, AURKA, AURKB, AVIL, AVPI1, AXDND1, AXIN2, AZGP1, B3GALT4, B3GNT6, B3GNT7, B3GNT8, B4GALNT2, BARX2, BATF, BBLN, BCAR3, BCAS1, BCHE, BCL2L12, BCL2L15, BDH1, BDKRB1, BEST2, BEST4, BEX1, BEX4, BGN, BHLHE40, BICDL2, BID, BKGD, BLM, BLOC1S1, BMAL2, BMP2, BMP3, BMP4, BMP7, BMX, BPNT1, BRAT1, BRCA2, BRINP3, BRIX1, BTD, BTNL3, BTNL8, BUB1, BUB1B, C11orf86, C16orf89, C19orf33, C1QTNF12, C1orf115, C1orf21, C1orf210, C2, C2CD4A, C2CD4B, C2orf72, C4orf33, C4orf46, C6orf136, C7, C8G, CA1, CA12, CA2, CA4, CA7, CA9, CAB39, CAD, CADPS, CALCOCO2, CALML4, CALU, CAMK2D, CAMK2N1, CAPN13, CAPN2, CAPN5, CAPN8, CAPN9, CASD1, CASP5, CASP7, CAVIN2, CBX3, CBX4, CCDC138, CCDC68, CCDC80, CCDC86, CCL11, CCL13, CCL15, CCL19, CCL20, CCL21, CCL23, CCL24, CCL28, CCL3, CCL5, CCL8, CCN5, CCNA2, CCNB1, CCND1, CCNYL1, CCT2, CCT3, CCT6A, CCT7, CD160, CD177, CD27, CD36, CD44, CD46, CD52, CDA, CDC25A, CDC25B, CDC25C, CDC42EP5, CDC42SE2, CDC6, CDCA4, CDCA5, CDCA7, CDH3, CDHR2, CDHR5, CDK1, CDK3, CDK4, CDK5RAP1, CDKN1A, CDKN2B, CDKN3, CDT1, CEACAM1, CEACAM7, CEBPB, CEL, CELSR1, CEMIP, CENPA, CENPE, CENPF, CENPH, CENPW, CEP55, CES2, CES3, CETN2, CFD, CFH, CGN, CGREF1, CGRRF1, CHCHD10, CHCHD6, CHEK1, CHGA, CHI3L1, CHL1, CHLSN, CHMP1B, CHP2, CHPF, CHST5, CIBAR1, CIDEB, CILP, CIP2A, CIPC, CITED2, CKAP2, CKAP2L, CKAP5, CKB, CKMT2, CKS2, CLC, CLCA1, CLCA4, CLDN1, CLDN2, CLDN23, CLDN5, CLDN7, CLDN8, CLEC10A, CLEC3B, CLIC5, CLIC6, CLMN, CLRN3, CLTB, CMBL, CMSS1, CMTM7, CMTM8, CNGA1, CNKSR3, CNN1, CNN2, CNNM2, CNNM4, CNTN3, CNTN4, COCH, COL10A1, COL11A1, COL12A1, COL17A1, COL18A1, COL1A1, COL1A2, COL3A1, COL4A1, COL5A1, COL5A2, COL7A1, COL9A3, COLEC12, COMP, CORO2A, COXFA4L3, CPA3, CPM, CPNE1, CPNE5, CPNE8, CPT1A, CPT2, CPTP, CRACD, CRAT, CRIP1, CSE1L, CSNK1E, CST1, CTHRC1, CTNNBL1, CTPS1, CTSE, CTSG, CTSV, CTTNBP2, CWH43, CXCL1, CXCL10, CXCL11, CXCL12, CXCL2, CXCL3, CXCL5, CXCL6, CXCL8, CXCL9, CXXC5, CYBRD1, CYP2C18, CYP2S1, CYP2W1, CYP39A1, CYP4F12, CYP4X1, DACH1, DAO, DAPL1, DARS1, DBF4, DCAF13, DCUN1D5, DDIT4, DDX10, DDX21, DDX27, DDX39A, DDX55, DDX56, DDX60, DDX60L, DEFA5, DEFA6, DEFB1, DEPDC1B, DES, DGAT2, DHCR7, DHDDS, DHRS1, DHRS11, DHRS9, DIAPH3, DISP2, DKC1, DLGAP5, DNAAF5, DNAI4, DNAJB4, DNAJC2, DNASE1L3, DNMT1, DNTTIP1, DOK4, DPEP1, DPT, DQX1, DRAM1, DSC2, DSC3, DSCC1, DSN1, DTD1, DTL, DTYMK, DUOX2, DUSP10, DUSP14, DUSP2, DUSP4, DUSP5, DYRK2, E2F1, E2F3, E2F5, EAPP, EBPL, ECRG4, ECT2, EDN2, EDN3, EDNRA, EEF1AKMT1, EEF1E1, EEPD1, EFEMP1, EFNA5, EGFL6, EGLN3, EHHADH, EIF2S3, EIF3B, EIF4E3, EIF4EBP1, ELOVL5, ELOVL6, EMD, EMP1, ENC1, ENDOD1, ENOPH1, ENPP2, ENTPD5, ENTPD8, EPB41L3, EPB41L4A, EPB41L4B, EPHB2, EPHB3, EPHX2, EPHX4, EPOP, ERCC6L, EREG, ERN2, ERP27, ESM1, ESPN, ETFA, ETFDH, ETHE1, ETNK1, ETS2, ETV4, EVA1A, EVI2B, EXO1, EXOSC4, EXOSC5, EXOSC8, EYA2, F13A1, F2RL1, FABP1, FABP2, FABP4, FABP6, FADS1, FAM107A, FAM107B, FAM111B, FAM151A, FAM177B, FAM3D, FAM89A, FAM8A1, FANCB, FAP, FAS, FBL, FBLIM1, FBXO32, FBXO5, FCER1A, FCGBP, FCGR3A, FCGR3B, FDCSP, FEN1, FERMT1, FFAR4, FGFBP1, FGGY, FGL2, FHL1, FIGNL1, FJX1, FKBP10, FKBP1B, FLVCR2, FMO4, FMO5, FN1, FNBP1, FNDC1, FNIP2, FOLR2, FOXA1, FOXA2, FOXD1, FOXD2, FOXF2, FOXM1, FOXQ1, FRMD3, FRZB, FSIP1, FTSJ1, FUCA1, FXYD1, FXYD3, FXYD5, FZD3, GAL, GALNT12, GALNT6, GAREM1, GBA2, GBA3, GBP3, GCG, GCNT2, GCNT3, GCOM1, GDA, GDF15, GDPD2, GDPD3, GDPD5, GEMIN5, GGCT, GGH, GGT6, GGTA1, GHR, GIMAP4, GIMAP5, GIMAP7, GINS2, GINS3, GLA, GLIPR2, GLTP, GNA11, GNAI1, GNG12, GNG4, GNG7, GNL3, GNPDA1, GOLM1, GOLT1A, GON7, GPA33, GPD1L, GPR143, GPR15LG, GPR171, GPR18, GPR34, GPSM2, GPT, GPT2, GPX2, GPX3, GRAMD1A, GRAMD1C, GRAMD2B, GREM2, GRHL3, GRINA, GRM8, GRP, GSDMB, GSKIP, GSN, GSTZ1, GTF2F2, GTF2IRD1, GTF3A, GTPBP4, GUCA2A, GUCA2B, GZMA, GZMB, H1-2, H2AC25, H2AC6, H2BC5, HACD3, HAPLN1, HBB, HELLS, HEPACAM2, HES6, HEXIM1, HGD, HHLA2, HIGD1A, HILPDA, HJURP, HM13, HMGCL, HMGCS2, HMMR, HMOX1, HOMER1, HOXA5, HOXB8, HOXD1, HPDL, HPGD, HPGDS, HPSE, HRCT1, HS6ST2, HSBP1L1, HSD11B2, HSD17B11, HSD17B2, HSD3B2, HSP90AB1, HSPA2, HSPB3, HSPH1, HYCC2, IARS1, IDO1, IER3, IER5L, IFIT1, IFIT2, IFITM1, IFITM2, IFITM3, IFRD2, IGF1, IGF2BP3, IGFBP6, IGL, IGSF9, IL10RB, IL13RA2, IL18, IL1A, IL1B, IL1R2, IL6R, IMPA1, IMPA2, IMPDH1, INHBA, INHBB, INSL5, INSM1, INTS13, IPO5, IPO7, IQGAP2, IRAG2, IRAK1, ISG20, ISX, ITGA2, ITGA8, ITLN1, ITM2A, ITM2C, ITPKA, JCHAIN, KCNE3, KCNMA1, KCNN4, KCTD1, KCTD12, KCTD14, KCTD9, KHDRBS3, KIAA1549, KIF14, KIF15, KIF18A, KIF20A, KIF23, KIF2C, KIFC1, KL, KLF4, KLF9, KLK1, KLK10, KLRB1, KLRC1, KLRK1, KRCC1, KRT12, KRT20, KRT23, KRT24, KRT6B, KRT7, LAMA1, LAMA3, LAPTM4B, LARGE2, LCN2, LDHD, LDLRAD3, LEAP2, LEFTY1, LEMD1, LGALS2, LGALS4, LGALS9, LGR5, LGR6, LIAT1, LIFR, LIMA1, LIPH, LMNB2, LPAR1, LPCAT1, LPCAT4, LRP8, LRRC1, LRRC19, LRRC31, LRRC66, LRRC75A, LRRC8E, LRRN2, LTBP2, LTK, LXN, LY6E, LY6G6D, LYAR, LYVE1, MACC1, MACIR, MAD2L1, MAD2L2, MAGI3, MAL, MALL, MAMDC2, MAN1A1, MAOA, MAOB, MAP3K20, MAPK3, MAPK6, MARVELD3, MAST2, MATN2, MB, MCM10, MCM2, MCM3, MCM4, MCM7, MCM8, MCOLN2, MEF2C, MEP1A, MEP1B, MESP1, METRNL, METTL1, METTL26, MEX3A, MFAP4, MFAP5, MFSD12, MGAT4A, MGLL, MICAL2, MIDEAS, MIER1, MIER3, MIF, MMP1, MMP10, MMP11, MMP12, MMP28, MMP3, MMP7, MMP9, MMRN1, MND1, MOB3B, MOCS3, MOGAT2, MORC4, MPC1, MPND, MPPE1, MRGBP, MRM2, MRPL3, MRPS23, MS4A1, MS4A12, MS4A8, MSANTD3, MSH6, MSI2, MSX1, MSX2, MT1E, MT1F, MT1G, MT1H, MT1M, MT1X, MT2A, MTARC2, MTFR2, MTHFD1, MTHFD1L, MTHFD2, MTM1, MTMR11, MTUS1, MUC12, MUC2, MUC4, MUC5B, MUSTN1, MXD1, MXI1, MXRA5, MYBL2, MYC, MYEOV, MYH11, MYLK, MYO1A, MYO1D, MYOT, MZT1, NAA20, NAA25, NAALADL1, NAP1L1, NAP1L2, NAPEPLD, NAT1, NAT10, NAT2, NAT9, NCAPD2, NCAPD3, NDN, NDNF, NDRG1, NDRG2, NEBL, NEDD4L, NEDD9, NEK2, NELFCD, NEURL1B, NEUROD1, NFE2L3, NHEJ1, NHERF1, NHERF4, NHP2, NHSL1, NIBAN1, NIPAL1, NKD1, NKD2, NKRF, NKX2-3, NLE1, NMB, NMU, NNMT, NOB1, NOLC1, NONO, NOP2, NOP56, NOP58, NOPCHAP1, NOSTRIN, NOTUM, NPM3, NPTX2, NPY, NPY1R, NQO2, NR0B2, NR1H4, NR2C2AP, NR3C1, NR3C2, NR5A2, NSDHL, NSUN5, NT5DC2, NTMT1, NUCLEOLIN, NUDCD1, NUDT1, NUF2, NUFIP1, NUP155, NUP62CL, NUSAP1, NXPE1, NXPE2, NXPE4, NXT1, OAF, OAS1, OASL, OCEL1, ODAM, ODC1, OGN, OLFML2B, OPN3, ORC6, OSBPL1A, OSBPL3, OTC, OTOP2, P2RX4, P2RY1, P2RY14, P3H1, P3H2, PABPC1L, PACC1, PACSIN2, PACSIN3, PADI2, PAFAH1B3, PAFAH2, PAG1, PAICS, PALB2, PALS1, PANK3, PAPSS2, PAQR5, PAQR8, PARM1, PATZ1, PAXIP1, PBLD, PCDH20, PCDHB14, PCK1, PCOLCE2, PCSK2, PCSK7, PDCD2L, PDCD4, PDE5A, PDE6A, PDE8A, PDE9A, PDK4, PDRG1, PDX1, PDZK1IP1, PEG3, PEX11A, PFDN2, PGAP4, PGCKA1, PGM1, PHGDH, PHGR1, PHLDA1, PHLDA2, PHLPP2, PHYKPL, PID1, PIGR, PIGZ, PIMREG, PINK1, PIP5K1B, PIPOX, PITX1, PJA1, PJA2, PKIB, PLA2G10, PLA2G2A, PLAAT2, PLAAT4, PLAC8, PLAU, PLCB4, PLCD1, PLCE1, PLCG2, PLCL2, PLD1, PLEKHB1, PLEKHG4, PLEKHG6, PLN, PLP1, PLPP1, PLS1, PLS3, PLSCR4, PMAIP1, PMEPA1, PMM1, PNLIPRP2, PNO1, POGLUT2, POLA1, POLD2, POLD4, POLE2, POLR1B, POLR1D, POLR1E, POLR1F, POP1, POU2AF1, PPA1, PPAN, PPARG, PPARGC1A, PPAT, PPBP, PPIL1, PPM1H, PPP1R14A, PPP1R14D, PPP1R35, PPP1R36, PPP2R3A, PPRC1, PRDX4, PRDX6, PRELID2, PRIM1, PRIMA1, PRIMPOL, PRKACB, PRKCB, PRKDC, PRMT3, PROCR, PROSER1, PROX1, PRPF4, PRPF6, PRPH, PRPS1, PRR11, PRR5L, PRRX1, PRSS3, PSAT1, PSMA7, PSMG1, PTGDR, PTGDS, PTN, PTP4A1, PTP4A3, PTPRCAP, PTPRH, PTPRO, PTPRR, PTRH1, PUS1, PUS7, PXMP2, PYY, QPCT, QPRT, QSOX2, RAB15, RAB27A, RAB4B, RACGAP1, RAD18, RAD51AP1, RAE1, RARRES1, RASSF6, RAVER2, RBM47, RCAN1, RCAN2, RCL1, RCN1, RDH5, RECQL4, REG1A, REG1B, REG3A, REP15, RERGL, RETNLB, RETREG1, RETSAT, RFLNA, RGCC, RGS13, RGS16, RHBDL2, RHOC, RHOF, RHOU, RIGI, RILP, RIOK3, RIPK2, RIPPLY3, RMDN2, RNASE1, RNASEH2A, RNASEL, RNF125, RNF152, RNF182, RNF183, RNF186, RNF43, ROBO2, RPP40, RPS14, RRAS2, RRM2, RRP9, RRS1, RSAD2, RSPO2, RSPO3, RUBCNL, RUNDC3B, RUVBL1, S100A11, S100A14, S100A2, S100A9, S100P, SACK1D, SAMD13, SAMD9, SAPCD2, SCAMP2, SCARA5, SCD, SCG2, SCGB2A1, SCGN, SCIN, SCML1, SCN9A, SCNN1A, SCNN1B, SCUBE2, SDCBP2, SDHD, SECTM1, SELENBP1, SELENOP, SEMA3A, SEMA3B, SEMA4G, SEMA6A, SEMA6D, SERINC2, SERPINB5, SERPINE1, SERPINE2, SERPINH1, SERTAD4, SESN2, SFRP1, SFRP2, SFRP4, SFTA2, SGK1, SGK2, SGO2, SH3BGRL2, SH3KBP1, SH3PXD2B, SHCBP1, SHD, SHISA2, SHMT2, SHROOM4, SI, SIAE, SIM2, SINHCAF, SIPA1L2, SKA3, SLC12A2, SLC13A2, SLC16A1, SLC16A9, SLC17A4, SLC17A5, SLC1A1, SLC1A5, SLC20A1, SLC20A2, SLC22A23, SLC22A3, SLC22A4, SLC22A5, SLC23A1, SLC23A3, SLC25A15, SLC25A20, SLC25A23, SLC25A32, SLC25A34, SLC26A2, SLC26A3, SLC27A5, SLC28A2, SLC35A3, SLC35D1, SLC35D3, SLC35G1, SLC38A5, SLC39A5, SLC39A6, SLC3A1, SLC3A2, SLC41A2, SLC43A1, SLC44A4, SLC46A3, SLC4A4, SLC51A, SLC51B, SLC5A1, SLC5A6, SLC60A1, SLC67A1, SLC6A14, SLC6A8, SLC7A1, SLC7A11, SLC7A5, SLC9A2, SLCO1B3, SLCO2A1, SLCO4A1, SLIT3, SLITRK6, SMARCC1, SMCHD1, SMIM14, SMPD1, SMPD3, SMPDL3A, SMPDL3B, SND1, SNTB1, SNX24, SNX8, SOCS2, SOCS6, SORD, SOX4, SOX9, SP5, SPARC, SPARCL1, SPC25, SPDEF, SPDL1, SPINK2, SPINK4, SPINK5, SPINT1, SPON1, SPON2, SPP1, SPPL2A, SQLE, SQOR, SRI, SRM, SRPX, SRPX2, SSBP1, SSBP2, SST, ST3GAL4, ST6GALNAC1, ST6GALNAC6, STAP2, STC1, STC2, STIL, STMN2, STOX2, STRADB, STX12, STX19, STYK1, SULF1, SULT1B1, SULT2B1, SUSD3, SYNC, SYNE3, SYNE4, SYNM, SYNPO2, SYTL2, TACSTD2, TAF1D, TBC1D10A, TCEA3, TCEAL2, TCF21, TCFL5, TCN1, TCN2, TDO2, TDP2, TEAD4, TENT5A, TENT5C, TESC, TEX11, TEX30, TFCP2L1, TGDS, TGFBI, TGIF1, TGIF2, TGS1, THBS2, THRB, THY1, TIMP1, TJP3, TLCD1, TLCD3A, TLCD4, TLR3, TM6SF2, TMC4, TMCC3, TMED6, TMEM100, TMEM120A, TMEM123, TMEM140, TMEM158, TMEM161A, TMEM171, TMEM185B, TMEM220, TMEM236, TMEM253, TMEM37, TMEM41A, TMEM45B, TMEM54, TMEM59, TMEM61, TMEM72, TMEM82, TMEM97, TMIGD1, TMPRSS2, TMT1A, TNFAIP6, TNFRSF11B, TNFRSF12A, TNFRSF17, TNFSF10, TNFSF11, TNS4, TOMM34, TOP1MT, TOP2A, TP53I3, TP53INP2, TP53RK, TPD52L1, TPSG1, TPX2, TRAF3IP2, TRANK1, TRAP1, TRHDE, TRIB3, TRIM28, TRIM29, TRIM31, TRIM36, TRIP13, TRIP6, TRMT1, TRMT112, TRMT6, TRPM2, TRPM6, TSEN15, TSPAN1, TSPAN3, TSPAN5, TSPAN7, TST, TTC38, TTI1, TTK, TTPAL, TUBAL3, TUBB3, TWIST1, TXNIP, UBA2, UBE2C, UBE2S, UBE2T, UCHL3, UGDH, UGP2, UGT2A3, UGT2B15, UGT2B17, UNC5CL, UPP1, URB2, USP2, USP27X, UTP20, UTP4, VCAN, VIP, VIPR1, VLDLR, VPREB3, VPS37B, VSIG2, VSIR, VSNL1, VWA5A, WDR35, WDR43, WDR46, WDR54, WDR75, WDR77, WEE1, WFS1, WNT11, WNT2, WSCD1, XDH, XPO5, XPOT, YDJC, YTHDF1, ZBTB16, ZBTB7C, ZC3H12C, ZC3H8, ZDHHC9, ZFP69B, ZFTA, ZG16, ZMYND19, ZNF239, ZNF415, ZNF469, ZNF575, ZNF593, ZNF611, ZNF726, ZNRF3, ZP3, ZPR1, ZSWIM6, ZZEF1

Column: CAM4-10-7383-s009.xls-intersect-Supplementary_Table_ST7_The_shared_genes_of_DEGs_of_different_datasets
Caption: candidate genes were commonly shared in the three independent datasets (Figure 3A and Table **S7**)  Table S7  Click here for additional data file
Genes (289): ABCA8, ABI3BP, ADH1B, ADH1C, AHCY, AHCYL2, AKR1B10, ALDH1A1, ANLN, ANPEP, APCDD1, AQP8, ARID3A, ARMCX1, ASCL2, ASPM, ATAD2, AURKA, AURKB, AXIN2, BCHE, BEST2, BEST4, BEX4, BMP7, BUB1, C1orf115, C2, C7, CA1, CA12, CA2, CA4, CA9, CAPN13, CCL19, CCL20, CCL21, CCL8, CCNA2, CD52, CDCA5, CDCA7, CDH3, CDK4, CDKN3, CEACAM7, CEL, CENPA, CENPF, CEP55, CES2, CFD, CHEK1, CHGA, CHP2, CILP, CITED2, CKAP2L, CKB, CKS2, CLCA1, CLCA4, CLDN1, CLDN2, CLDN23, CLDN5, CLDN8, CLEC3B, CMTM8, CNN1, COL1A1, COL1A2, COL7A1, CSE1L, CST1, CTHRC1, CTSG, CXCL10, CXCL12, CXCL2, CYBRD1, CYP4F12, DDX21, DEFA6, DES, DHRS9, DKC1, DPEP1, DPT, E2F5, EBPL, ECT2, EDN3, ENC1, EPB41L3, ESM1, ETV4, FABP6, FAM107A, FBXO32, FERMT1, FGL2, FHL1, FNBP1, FOXQ1, GCG, GDF15, GHR, GINS2, GPSM2, GPT, GPT2, GPX3, GREM2, GRM8, GSN, GTF3A, GUCA2A, GUCA2B, GZMB, HES6, HMGCS2, HMMR, HOXB8, HPGD, HSD11B2, HSD17B2, HSPA2, HSPH1, IER3, IFITM1, IFITM3, IGFBP6, ITGA2, ITLN1, ITM2C, ITPKA, KCNMA1, KCTD14, KIF20A, KIFC1, KLF9, LAPTM4B, LCN2, LPAR1, LY6G6D, LYVE1, MALL, MAMDC2, MAOA, MATN2, MCM2, MCM4, MCOLN2, MEP1A, MFAP4, MFAP5, MMP11, MMP12, MMP3, MMP7, MS4A12, MSX1, MT1E, MT1F, MT1G, MT1M, MT1X, MT2A, MTHFD1L, MYC, MYH11, MYLK, MYO1A, NDN, NEDD4L, NFE2L3, NKD1, NKD2, NKX2-3, NOLC1, NPM3, NR3C2, NUP62CL, NUSAP1, NXT1, OTOP2, PCOLCE2, PDCD4, PDK4, PEG3, PHLDA1, PIGR, PITX1, PJA2, PKIB, PLAU, PLCL2, PPA1, PPARGC1A, PPM1H, PPP1R14A, PRDX4, PRDX6, PRPH, PTGDS, PUS7, PYY, RAD51AP1, RCAN2, RDH5, REG1A, REG1B, REG3A, RIPK2, RNF43, RPP40, RRM2, RRS1, S100A11, S100P, SCARA5, SCD, SCG2, SCGN, SCIN, SCNN1B, SELENBP1, SEMA6A, SERPINB5, SFRP1, SFRP2, SHMT2, SIPA1L2, SLC12A2, SLC16A9, SLC25A23, SLC25A34, SLC26A3, SLC4A4, SLC5A6, SLC7A1, SLC7A5, SLCO1B3, SLCO4A1, SLIT3, SNTB1, SOX4, SOX9, SPARCL1, SPON1, SQLE, SRPX, SSBP2, SST, ST6GALNAC6, STC2, STIL, STMN2, SYNPO2, TACSTD2, TCN1, TESC, TGFBI, TIMP1, TMEM100, TMIGD1, TMT1A, TNFRSF12A, TOMM34, TOP2A, TP53INP2, TPX2, TRIB3, TRIP13, TRPM6, TSPAN7, TTK, TXNIP, UBE2C, UBE2T, UGDH, UGT2B17, VIP, VIPR1, VSIG2, ZBTB16, ZG16

Column: CAM4-10-7383-s003.xls-GO-Unnamed_8; CAM4-10-7383-s008.xls-venn-Supplementary_Table_ST9_The_shared_genes_of_two_different_analysis_results
Caption: in “ubiquitin protein ligase binding” and “ubiquitin‐like protein ligase binding” (Figure 3D and Table **S10**)  Table S10  Click here for additional data file
Genes (9): ARID3A, AXIN2, CEL, DPEP1, GRM8, LAPTM4B, LY6G6D, NKD1, SLC5A6

Column: CAM4-10-7383-s002.xls-GEO_diff-Supplementary_Table_ST2_Differentially_expressed_genes_of_GSE37182_Dataset
Caption: upregulated genes and 361 downregulated genes from the GSE37182 dataset (Figure 1C and Table **S2**)  Table S2  Click here for additional data file
Genes (578): ABCA8, ABI3BP, ACACB, ACKR1, ACTA2, ACTG2, ADAMTS1, ADH1A, ADH1B, ADH1C, ADIRF, ADTRP, AGTR1, AHCY, AHCYL2, AK1, AKR1B10, ALDH1A1, ALKAL1, ANKRD22, ANLN, ANPEP, ANTXR2, AP1S2, APCDD1, APOD, AQP8, ARHGAP15, ARHGEF6, ARID3A, ARMCX1, ASCL2, ASPM, ATAD2, ATP1A2, ATP2B4, AURKA, AURKB, AXIN2, BAIAP2L1, BAMBI, BCHE, BEST2, BEST4, BEX1, BEX4, BMP7, BNC2, BOP1, BUB1, C14orf132, C1orf115, C2, C7, CA1, CA12, CA2, CA4, CA9, CACNA1H, CALB2, CALD1, CALM1, CAP2, CAPN13, CASQ2, CAV1, CAVIN1, CAVIN2, CBX6, CBX7, CCDC9B, CCL19, CCL20, CCL21, CCL23, CCL8, CCN1, CCNA2, CCNB2, CCNF, CCT2, CD19, CD52, CD55, CDC20, CDC45, CDCA5, CDCA7, CDCA8, CDH3, CDK4, CDKN3, CEACAM5, CEACAM6, CEACAM7, CEL, CELSR3, CEMIP, CENPA, CENPF, CENPN, CENPW, CEP55, CES2, CFB, CFD, CHEK1, CHGA, CHP2, CILP, CITED2, CKAP2L, CKB, CKS1B, CKS2, CLCA1, CLCA4, CLDN1, CLDN2, CLDN23, CLDN5, CLDN8, CLEC3B, CLIP3, CMTM8, CNN1, CNST, COL1A1, COL1A2, COL7A1, COX7A1, CPXM2, CRYAB, CSE1L, CSRP1, CST1, CTHRC1, CTSG, CTXN1, CXADR, CXCL10, CXCL12, CXCL2, CXCL8, CYBRD1, CYP4F12, DACT3, DCN, DDIAS, DDX21, DEFA5, DEFA6, DENND2A, DES, DHRS9, DKC1, DLGAP5, DPEP1, DPT, DPYSL3, DUOXA2, DUSP1, E2F5, EBPL, ECRG4, ECT2, EDN3, EEF1A2, EGR1, EHF, EML1, ENC1, EPB41L3, EPSTI1, ERO1A, ESM1, ETS2, ETV4, EVA1A, EVL, FABP6, FAM107A, FASN, FBXO32, FCRLA, FERMT1, FERMT2, FGL2, FHL1, FLNC, FNBP1, FOSB, FOXQ1, FUT4, FXYD6, GALNT4, GAS1, GCG, GDF15, GGH, GHR, GINS2, GLDN, GLIPR2, GMDS, GPER1, GPM6B, GPSM2, GPT, GPT2, GPX2, GPX3, GREM2, GRM8, GSN, GSTM2, GSTM3, GTF3A, GUCA2A, GUCA2B, GUCY1A1, GZMB, H3-3B, HACD1, HAND1, HES6, HKDC1, HMGCS2, HMMR, HOXB8, HPGD, HSD11B2, HSD17B2, HSD17B6, HSPA1A, HSPA2, HSPB1, HSPB6, HSPB7, HSPB8, HSPH1, IER3, IFITM1, IFITM3, IFNL3, IGFBP2, IGFBP6, IRAK1, ITGA2, ITLN1, ITM2C, ITPKA, ITPR1, JAM2, JAM3, JAZF1, JPH1, KANK2, KCNA5, KCNMA1, KCNMB1, KCTD14, KDELR2, KIF11, KIF1A, KIF20A, KIFC1, KLF2, KLF9, KLHDC8B, LAPTM4B, LCN2, LIMS2, LIPG, LMNB1, LMNB2, LMO3, LMOD1, LMTK3, LPAR1, LPP, LRATD2, LRCH2, LRP4, LY6G6D, LYVE1, LYZ, MAB21L2, MAL, MAL2, MALL, MAMDC2, MAOA, MAP7, MARCKSL1, MATN2, MCM2, MCM4, MCOLN2, MEF2D, MEIS1, MELK, MEP1A, MFAP4, MFAP5, MGP, MIF, MLLT11, MMP11, MMP12, MMP3, MMP7, MRGPRF, MRPS17, MS4A12, MSLN, MSRB3, MST1, MSX1, MT1A, MT1E, MT1F, MT1G, MT1M, MT1X, MT2A, MTHFD1L, MTURN, MYC, MYH11, MYL9, MYLK, MYO1A, MYOM1, MYOT, NCAPG, NCOA7, NCS1, NDN, NEDD4L, NELFCD, NEU4, NEXN, NFE2L3, NIBAN1, NKD1, NKD2, NKX2-3, NKX3-2, NOLC1, NPM3, NR3C2, NUDT5, NUP37, NUP62CL, NUSAP1, NXT1, OLFM4, OSR1, OTOP2, P3H2, PALLD, PAQR4, PARM1, PBX3, PCOLCE2, PCP4, PDCD4, PDK4, PDLIM3, PDZK1IP1, PDZRN4, PEG3, PER3, PGM5, PHLDA1, PI16, PI3, PIGR, PITX1, PJA2, PKIB, PLAC9, PLAGL2, PLAU, PLCL2, PLEK2, PLEKHO1, PLEKHS1, PLIN4, PLK4, PNCK, PNPLA7, POPDC2, PPA1, PPARGC1A, PPM1H, PPP1R14A, PPP1R3C, PPP3CB, PRC1, PRDX4, PRDX6, PRICKLE2, PRNP, PRPH, PRUNE2, PSMG1, PTCHD1, PTGDS, PTGIS, PTGS1, PTTG1, PUS7, PYY, RAD51AP1, RARRES2, RASL12, RBPMS2, RCAN2, RDH5, REEP1, REG1A, REG1B, REG3A, REG4, RERG, RGL1, RGMA, RGS2, RIMS3, RIPK2, RNF150, RNF43, RPL29, RPP40, RPS21, RPS7, RRM2, RRS1, RUBCNL, RYR3, S100A11, S100A9, S100P, SACK1H, SALL4, SAPCD2, SCARA5, SCD, SCG2, SCGN, SCIN, SCNN1B, SCRG1, SELENBP1, SELENOM, SEMA6A, SERPINB5, SETBP1, SFRP1, SFRP2, SGCE, SGK1, SH3BP4, SHMT2, SIPA1L2, SLC12A2, SLC16A9, SLC25A23, SLC25A34, SLC25A4, SLC26A3, SLC2A1, SLC4A4, SLC52A2, SLC5A1, SLC5A6, SLC7A1, SLC7A5, SLCO1B3, SLCO4A1, SLIT2, SLIT3, SLMAP, SMIM14, SMTN, SMYD1, SNRPB, SNRPF, SNTB1, SORBS2, SOX4, SOX8, SOX9, SPARCL1, SPIB, SPINK1, SPON1, SQLE, SRPK1, SRPX, SSBP2, SSPN, SST, ST6GALNAC6, STC2, STIL, STMN2, STON1, SVEP1, SYNJ2BP, SYNM, SYNPO2, SYT11, SYT4, TACR2, TACSTD2, TAGLN, TCEAL2, TCEAL3, TCN1, TEF, TENT5B, TESC, TGFBI, TGFBR3, THBS4, THEM6, TIMP1, TJAP1, TK1, TLCD3A, TMEM100, TMEM236, TMEM35A, TMEM47, TMIGD1, TMOD1, TMT1A, TNFRSF12A, TNFRSF6B, TOMM34, TOP2A, TOX, TP53INP2, TPM2, TPX2, TRIB3, TRIP13, TRPM6, TSHZ3, TSPAN7, TTK, TTYH3, TUBB2B, TXNIP, UBD, UBE2C, UBE2T, UCHL1, UCHL3, UGDH, UGT2B17, UGT2B7, VIP, VIPR1, VPREB3, VSIG2, WDR12, WDR72, WFDC1, XKR4, ZBTB16, ZCCHC24, ZG16, ZSCAN18
